Paper: PMC3916227
Source: Rummagene, which extracts columns of genes from supplementary tables. Genes are given as human symbols even where the study used another organism, and not in the table's order.

Column: pcbi.1003460.s018.docx-0-Interactor_A
Caption: each of which were encoded by known LUAD genes, CGC genes, or kinase genes (**Table S7**)  Significant interactions in which both interactors are encoded by genes from known LUAD genes, Cancer Gene Census (CGC), or kinase and involve one highly mutated gene and one rarely mutated gene (in bold), as determined by the threshold for mutation frequency, i.e., 182×5% = 9.1 samples. (DOCX)  Click here for additional data file
Genes (28): RALGDS, IRAK1, RAF1, EBF1, PDGFRB, SMAD4, CBL, MLLT1, FYN, NFE2L2, MLLT10, FLT1, AKT1, BRCA1, JUN, FLT4, IRAK2, BCL2, MARK4, HRAS, ERBB2, MARK1, NUP98, SS18, MDM2, PBRM1, CHEK2, PAX5

Column: pcbi.1003460.s018.docx-0-Interactor_B
Genes (16): SMARCA4, KEAP1, ARID1A, ATM, NF1, EGFR, TP53, TLR4, STK11, NTRK3, KDR, CREBBP, TPR, BRAF, KRAS, ZNF521
